Paper: PMC3189947
Source: Rummagene, which extracts columns of genes from supplementary tables. Genes are given as human symbols even where the study used another organism, and not in the table's order.

Column: pone.0025519.s005.doc-0-Gene_symbol
Caption: genes, including those identified with a higher FDR value of 5% is reported in **Table S3**  Differentially expressed genes in infected (non silenced) compared to uninfected CHQ5B cells. (DOC)  Click here for additional data file
Genes (43): RRM2, NDC80, KISS1, CDCA2, DMBT1, CDT1, TK1, CEP55, PCLAF, F13A1, CDCA8, SPC25, NCAPG, MAL, ASPM, PBK, MYOZ2, ADGRG1, CDC45, OIP5, PIMREG, GNAZ, KRT80, GINS2, NUF2, TOP2A, NANOS1, CDCA5, RAD51, DEFB103A, PRC1, E2F2, BIRC5, KIF2C, PKMYT1, CCNB2, CRIP1, UBE2C, CENPF, SFRP4, SKA3, DLGAP5, PLAU

Column: pone.0025519.s005.doc-0-Gene_symbol_1
Genes (43): CCL2, NCAPH, TNFRSF25, SPRR2G, ANLN, RAD51AP1, CNN1, HSPA5, CTSH, HMMR, BUB1, CDC6, KIF23, PVALB, SCT, PLEKHG5, SQLE, KCNE5, DERL3, CIT, TICRR, TAMALIN, CENPU, PACSIN1, CD164, CCNB1, PUSL1, UHRF1, RAD54L, SHCBP1, MPP4, MELK, PDGFRB, TMEM64, ADAM12, RASSF2, PSG1, KIF15, RAB15, ISOC1, AIF1L, CDCA7, TROAP

Column: pone.0025519.s005.doc-0-Gene_symbol_2
Genes (40): AQP5, CLIC4, SPAG5, RACGAP1, DTL, GALNT16, ATP8B2, PPP1R2, EML1, E2F1, FOXM1, FANCA, HTR3E, CDK6, WNT10A, RASSF7, THEMIS2, TSPYL4, ATP10A, ZWINT, PSMC3IP, CARD10, MAD2L1, GPC6, KIF20A, FANCD2, ADAMTS4, STMN2, UHMK1, TMEM51, GPRC5C, CAV1, MDH1, EFNA1, PLAT, PLK1, EXO1, LOXL2, RECQL4, NUSAP1

Column: pone.0025519.s004.doc-0-Gene_Symbol
Caption: genes were selected of which 281 were under-expressed (Table S1) and 318 were over-expressed (**Table S2**)  Genes upregulated in Ankrd2 silenced myotubes. (DOC)  Click here for additional data file
Genes (303): NCEH1, VDR, SDF2L1, MARCHF4, ANXA2, EMD, DERL3, SQLE, COL25A1, SLC20A2, SLC7A7, ZDHHC20, ADAMTS14, PCK2, RGS9, EIF5A2, LRRC17, PAQR5, MTMR2, SLC66A3, COL19A1, TUFT1, AQP1, KRTAP2-4, PID1, PCNP, ADAM12, CCL2, FAM90A10, SOD3, FLNB, CAV1, TAS1R1, MMP11, ADRB2, NPNT, CCND2, TTC9, SBSPON, BDNF, KRT34, NSG1, PSG2, PSG11, SUDS3, KCNB1, TGFB2, ZNF148, METRNL, ADGRG1, RAB3B, SIRPA, HSPA5, EDN1, ANO2, SERPINE1, SCT, CDK6, TIMP3, OSBPL6, PYGB, MAL, ANKS1A, RASSF7, ARPC1B, C8orf34, UHMK1, CHST3, LOXL2, MEGF6, GLIPR2, SLC7A5, PRKAA2, CNN2, RAI14, MAP3K7CL, FGF2, MAP6, MMP10, MEST, POLR1G, TGM1, BASP1, PDGFRB, PNPLA3, SHC2, ODF2, KRT31, TPM1, HBEGF, MYADM, PSG7, PPP1R1A, GBE1, RUNX1, BAIAP2, CYYR1, CDR2L, ARHGEF4, TRIML2, PPME1, ACTB, FILIP1L, ARID5A, CRMP1, SLC3A2, SPINT2, DAB2, CYRIA, RNF144B, PLEKHG2, TNFRSF25, LDLR, GADD45B, HES2, PSG8, UBP1, GSG1, GPRC5C, KRT80, DENND5A, SPRR2G, ARHGAP23, NPAS1, PUSL1, NLRP1, CSRP1, PLCB4, EFNA1, BBS9, GNAZ, TUBA1A, BCAN, PEA15, PXYLP1, ATP10A, NTF3, RAB3IP, CHST7, NDUFC2, MUC1, MAGT1, RIMBP3, UNC119, TFG, PPP1R13L, BCR, STMN2, FOXJ1, YRDC, MOGS, YES1, EPOR, LHFPL2, COPB1, SH2D5, CLIC4, KISS1, CHCHD6, PRR13, OTUD1, KCNE5, TSPYL4, HTR3E, PRMT2IP, MYOZ2, CTSH, CEP78, ELF4, NANOS1, POLR2K, MIER2, TUBB8, COTL1, GRAMD2B, PVALB, KHK, AMIGO2, NDST1, KRTAP1-1, KREMEN2, MAP3K7, TUBB3, TNRC18, CHST2, PRKAG2, MARCHF3, TMEM51, COL20A1, MKNK2, BTBD7, MFN2, MAP2K1, NAP1L1, ADRA1B, BCAS4, GNPNAT1, IPO5, PLEKHG5, ATP8B2, UAP1, GPSM1, JUP, CCND1, CDK2AP2, MFAP5, TAMALIN, ACVRL1, ADAM19, HACD2, KCNK6, ITGA6, NGFR, MAMDC2, RIMS3, AMMECR1, GAS2L1, PPP1R2, CEACAM19, PSG6, IGFBP3, B3GALT4, STAU2, PSG1, CBS, CAMLG, TEDC1, ESYT2, KCNJ15, MALL, LONRF1, ISOC2, CLDND1, MSMO1, TUBB, AQP5, SETD7, HOMER2, PCSK9, CHRD, DENND2A, TUBA3D, RAB15, ZC3HAV1L, DIXDC1, KRT19, SMURF2, RASSF2, KRT33A, HMGA2, NAV2, DNAJB6, KRTAP1-5, EML1, FOLR1, TRIOBP, RGCC, DPYSL5, OXSR1, F10, VASH1, SPCS3, MCF2L, TRIM59, TNFRSF12A, NEK7, COL8A2, FSTL3, PTBP3, EXPH5, STYK1, PLAU, CRIP1, ISOC1, ADGRA1, NFAT5, KRT15, ACBD5, ACTN4, PSG4, LPCAT4, DEFB103A, PSG9, F13A1, TBCD, TMEM64, PTPRF, FABP3, SFRP4, HNRNPAB, ANKRD54, DHRS3, PALM, C1orf174, EPHA4, FAM199X, TBC1D10A, CD164, PDGFB, FARP1, SNN, LIMS2, ADAMTSL5

Column: pone.0025519.s003.doc-0-Gene_Symbol
Caption: gene database GeneCards v3 (http://www.genecards.org/),599 single genes were selected of which 281 were under-expressed (**Table S1**)  Genes downregulated in Ankrd2 silenced myotubes. (DOC)  Click here for additional data file
Genes (258): DAAM1, CTXN3, DUSP26, EPCIP, LAMA4, CGNL1, HES1, BEX2, IMPACT, ATP6V1E2, LRTM1, PDK4, SSTR1, TBX15, FAM13A, GOLPH3L, PPARGC1A, CLEC2D, FEZ1, ZNF721, RGS2, DNALI1, ANKRD2, LRRC39, LRIG1, EGLN3, TMEM100, HCFC1R1, SEMA3D, XIRP2, FAM53B, APOBEC2, MYH8, GTF2F1, TOMM40L, GJD4, APOC1, CNIH3, SLC24A3, SMN1, ABCA5, IFI44, CAPN6, GPNMB, IL17B, ZNF385B, ITIH4, SMARCA5, ZWINT, CORO6, TMEM158, POPDC2, HSF2, ZNF783, RNF150, AKR1B10, GCNT3, ARNT, UNC45B, PHKG1, STK31, TEX14, SPTLC3, ZNF714, FAM184A, IL6R, UBA3, FRAT2, MMP7, XK, DKC1, ECM2, TUBA8, SACM1L, HSPD1, CYP1B1, SYNPO2L, PPP1R9A, BHLHE41, ZNF727, HADH, EGR2, NASP, AARSD1, AMPD1, UBE2D1, RAD23B, TMT1A, HERC2, MLIP, PTMA, FOXO3, E2F8, ITGB8, FAM217B, PAGR1, BCAT1, KIAA1191, KRR1, SMARCE1, ADCY3, PLEKHO1, PIK3C2B, ATPSCKMT, MGST1, PIK3IP1, SYTL3, PYGM, BCL6, ALPK1, RPS6KA5, ZNF555, CLGN, COPRS, PPT1, KGD4, TTN, ST8SIA5, LRP1B, PPP1R12B, BTG3, SPIDR, KLHL3, ANP32A, ARHGEF37, YIPF7, SLC9A9, DNAJC12, ACVR1, COQ8A, MRPL23, MRPS25, TMTC4, ENGASE, MYCL, ZNF227, NPM1, METTL9, NRIP1, LGI1, TXLNB, SSPN, NBR1, TRAM1L1, SERPINB6, LIN9, MLLT3, ZNF493, HSDL2, MYL1, TNNI2, MYBPC1, MYPN, TNNC2, HIRA, PITX2, PTGER2, CCDC90B, PPM1E, NEFH, PEG10, MLYCD, CYP27A1, PLCL2, H2AC6, ZNF91, NOLC1, KHNYN, CENPW, MFSD1, CCDC25, MIB1, TIFA, MAMLD1, KIAA1217, SIX4, MKRN1, NEXN, AGL, PDE4DIP, CSRP3, DENND5B, SNRPB2, MYL5, PDLIM3, CKM, SCARA5, SMYD1, TMEM9, PDLIM5, TOMM20, GREM2, MEF2C, AMY1C, ATG16L2, FZD4, ART3, ZBED3, PALM2AKAP2, AGPAT5, IFI44L, MYF6, CRB1, MYOZ1, RPS6KB1, BRD3, RRAGD, CYRIB, GLUL, DDIT4L, KAT2A, CYCS, ATP2A1, CIT, CEP350, ANK3, ABLIM2, VTI1B, MYOT, LACTB2, MYOM1, THRSP, TRIM45, DPY19L1, CSRP2, TM7SF3, IFIT1, GFM2, FAM78A, GPD1L, DNAJC18, IGFN1, TJP2, CCP110, PLCD4, DEPTOR, SMIM19, ZNF680, SLN, BTN3A2, CUL7, TMEM14B, TRIT1, ZNF254, FDX1, HEY1, SUCO, ENPP5, ABCA1, RPS17, LRRN1, TNNT3, PFKM, EID1, ZNF426, ADSS1, PDCD7, MYLIP
